Paper: PMC12580822
Source: Rummagene, which extracts columns of genes from supplementary tables. Genes are given as human symbols even where the study used another organism, and not in the table's order.

Column: epi-25-0610_supplementary_table_3_suppst3.pdf-0-Average_Lifetime
Genes (15): ATM BARD1 BRCA1 BRCA2 BRIP1 CHEK2 EPCAM MLH1 MSH2 MSH6 MUTYH PALB2 PMS2 RAD51C RAD51D

Column: epi-25-0610_supplementary_table_4_suppst4.pdf-0-Unnamed_1
Genes (13): ATM BARD1 BRCA1 BRCA2 BRIP1 CHEK2 EPCAM MLH1 MSH2 MSH6 PALB2 RAD51C RAD51D
